Source: Rummagene, which extracts columns of genes from supplementary tables. Genes are given as human symbols even where the study used another organism, and not in the table's order.

Genes (5): BAX, BCL2, GADD45A, BRCA1, TP53
Column: APJCP-21-3461.nxml--Target
Caption: and were independently repeated at least three times. Gene-specific primer sequences are presented in **Table 1**  Primer Sequences Used in the Real-Time PCRBcl-2Caspase 9BRCA1GADD45Caspase 3TP53BAXCaspase 8Beta actin

Paper: PMC8046300
